Source: Rummagene, which extracts columns of genes from supplementary tables. Genes are given as human symbols even where the study used another organism, and not in the table's order.

Genes (112): ARX, ASCL2, ATF3, BARX1, BCL11B, BHLHE22, BNC1, CDX2, CERS4, CREB3L3, CREB5, DLX2, DLX3, DLX4, DLX5, DLX6, E2F7, E2F8, EGR4, EMX2, ESR2, FHL3, FOSB, FOXA1, FOXA2, FOXA3, FOXG1, FOXL2, FOXN4, GATA1, GATA3, GATA4, GATA6, GRHL1, GRHL2, GSX2, HAND2, HDX, HELLS, HEY2, HHEX, HOXA13, HOXA2, HOXA9, HOXB5, HOXB6, HOXD8, INSM1, KCNIP2, KDM4C, LHX3, LHX9, LMX1A, MEOX1, MEOX2, MNDA, MSTN, MSX2, MYBL1, MYCL, MYF5, MYF6, MYOD1, NEUROD1, NEUROD4, NFATC4, NFKB1, NHLH2, NKX6-2, NR4A3, NR5A1, OLIG1, OLIG2, OVOL1, PGR, PHF7, PITX2, POU1F1, POU2F2, POU3F3, POU4F1, POU6F2, PPARG, PPARGC1A, PRDM1, PYGO1, RFX4, RXRA, SATB2, SIX1, SIX4, SIX6, SMYD1, SOX11, SOX6, SP7, SP8, SPDEF, SUPT16H, TAF7L, TBR1, TBX1, TBX19, TBX5, TFAP2A, TFAP2C, TFDP2, VGLL1, ZNF100, ZNF224, ZNF430, ZNF627
Column: pone.0046159.s004.doc-0-Gene
Caption: search of the literature supported the tissue-specificity action for 71 of these 112 genes (**Table S2**)  Word document file listing the 112 tissue specific transcription factor genes, their expression and their location in the network. (DOC)  Click here for additional data file

Paper: PMC3458843
